Source: Rummagene, which extracts columns of genes from supplementary tables. Genes are given as human symbols even where the study used another organism, and not in the table's order.

Genes (14): ACACA, FDPS, HMGCR, MVD, INSIG1, ACSL1, SQLE, SC5D, SCD, FDFT1, SREBF2, FASN, SCAP, INSIG2
Column: mmc1.docx-4-Genes

Paper: PMC9800209
